Gene lists read by software from the paper's tables and supplementary files (Rummagene). Names were converted to human gene symbols, whatever the organism studied; row order is not kept.

Genes (741): EIF2S3, PRKN, NUP107, TXNRD3, PES1, GPI, NDUFS1, CR1L, MYEOV, PSMD12, EIF5A, YWHAZ, ZC3H4, RPL5, NLGN4X, UBA1, UACA, EPB41L2, G3BP2, MYH9, NOL9, SGMS1, HNRNPL, PRIM1, RPS21, WDFY3, PPP2R1A, RPS15, SMAD3, H2BC12, EDA, NFATC3, CSMD1, SLC22A16, PHGDH, KARS1, TBC1D5, NAALADL2, SAFB, HSP90AB1, NUCKS1, IQGAP1, EFCAB11, ALYREF, LAMB4, IK, EEF2, CXCL14, RPS4X, POLD1, TPM3, GNAS, TMPRSS12, SLC27A6, GTPBP4, RBBP6, ATP5F1B, PBX3, ZSWIM6, FRY, PRKDC, PPIL2, PRCC, RBBP4, MON2, KANSL1L, ENOX1, CENPP, PDE3A, FUS, PATJ, STARD7, CDYL, LINGO1, DYNC1LI1, PKD1L3, ATL2, STPG2, RBMS3, PPIL4, TPR, ACOX1, EIF4A2, SF3B3, PLEKHA5, MCF2L2, PAPSS1, DNAJC9, AOPEP, RPL8, PAWR, HOXA9, TAFA4, B4GALNT2, COPA, CDK1, PRPF19, NUCLEOLIN, WDR74, MAX, SCN3A, NPM1, RPH3A, ATF4, MAP3K5, NUP188, FMC1-LUC7L2, BEX3, NPAS1, SNRPB, ATAD2, HCK, LRRC4C, EIF4G3, INSIG1, TTLL4, BUB3, CKB, ETF1, LRMDA, TOPBP1, SLC30A10, DDB1, CNTN5, RAN, UPK3B, PRPF40A, SATB1, HDLBP, SPAG16, POLA1, EIF2B5, TIAM1, MAP3K15, RASGEF1B, BRIX1, POLR2B, SEMA3E, CAMKK1, PRKAR1A, KDM4A, TRRAP, NUP98, HOXB4, RPAP2, NARS1, RBM34, KIF1B, SLC25A3, LRPPRC, CKAP5, RAD23A, EIF6, WWP2, SMG1, ATP8B4, MEIS2, SLC6A16, TMEM245, MICU1, SNX8, MYEF2, H2BC11, XRCC5, SINHCAF, MZT1, FPGT-TNNI3K, TCERG1, EXTL3, CCAR1, BAZ2A, CENPE, CDH12, CLTA, PPP2R5C, UGGT1, CCT3, MDGA2, NXN, VBP1, PSMB4, PTP4A2, RAB3GAP1, CORO2B, SCAF4, MAL, EIF4G1, ASB3, HSPA9, VPS13B, USP33, COPG1, TRIM28, CCDC85C, H2BC5, SELENOP, PACS1, HNRNPR, IPO5, TMTC3, KLHL23, PPP6R3, OGA, MCM5, DIAPH3, BRD2, LARP1, ZBTB21, ADGRB3, MKI67, GAS2, CDC7, U2AF2, TPX2, NONO, SRRM2, AFDN, PALMD, SYT17, SUB1, CDH13, HIF1AN, PCDH11X, NUP155, FBXO21, EIF5AL1, FKBP4, PPP3CA, CCT5, USP22, CNOT1, APOBEC3D, HNRNPUL1, POLR3A, RASAL2, RPF1, PSMD4, ABCG1, MCTP1, SLC25A37, ATP5F1A, EIF3A, FLNA, HSPA8, PARP1, H3C2, SON, ANXA5, ASPM, MAGI2, HNRNPA3, AKAP8, CCT4, PAICS, SYNCRIP, UBXN7, RPS16, HELZ, HNRNPM, VIM, SLC26A3, PPP1R15A, HTR2C, PRRC2B, TES, CD247, NRG1, MCL1, HNRNPU, PHF20, CTNNB1, TRAP1, GCC2, CELA2A, TOX2, MTHFD1, SNX2, TNKS, INO80D, SEC23B, PRKAA1, UNC5D, FHOD3, UHRF2, LDHB, DHX9, EIF3H, NOP2, CDH20, PDS5B, HFM1, SYNE2, MATR3, GPR75-ASB3, CLPX, KLHL13, RAB3C, NCAPG2, SF1, IPO7, HUWE1, CDC27, NIPBL, EIF3D, MARF1, NHS, UBE2D2, PRMT1, ACOT9, KHDRBS1, RPL18, SYCP2L, RBFOX1, MACF1, ABCA8, XRN2, SDE2, NTM, PPIE, PPP2CA, CORIN, DACH2, NCAPD2, SPARCL1, TMEM260, APLP2, KIF2A, NUP214, PRPF8, THRAP3, DPP6, DSCAM, WDR3, STAT6, KHSRP, HNRNPH1, HTATSF1, MORF4L1, RGL3, SETX, ABCC4, SNRNP200, ADRM1, METTL2B, CFAP97, TMED8, CHMP3, CDC5L, SMARCC1, NUDC, RGPD1, CDC42SE2, KPNA1, PIN4, DYNC1H1, CORO1C, VPS35, FXR1, TAFA1, KDM1A, TRIP12, TLN1, SMCHD1, EIF4B, IMPDH2, EPRS1, SHTN1, SMARCA4, EXOC1, DDX3X, RBBP7, ERH, CDH18, TKTL1, POLR2A, DARS2, BRD4, NSUN2, GCN1, NUP58, SPTBN1, CLDN11, NRDC, STK24, RRP12, ACSBG2, UBR4, CTNNA1, BRI3BP, UBE2E2, USP1, MBNL3, RPL11, NCOR2, GIGYF2, TUT7, DLD, EIF4G2, BMS1, TXLNA, DALRD3, NUP54, AK5, HDAC1, SLC48A1, WNK1, STRAP, MTR, TMPO, NUP205, DSP, RB1CC1, DDX5, DIAPH1, YWHAE, ZFR, BCOR, RSBN1, HOOK1, CTDSPL2, ROBO2, SIPA1L2, ARSD, ADAMTSL1, XPO7, LSAMP, AEN, HSPD1, HSP90AA1, PNLIPRP3, DENR, RBM28, SND1, PPIA, SPTAN1, ADARB2, GPC4, ULK4, TFAM, MMP26, FAM120B, CAPZA1, ARID4A, GNB1, TMEM132D, ZIC2, TIAM2, WDR6, PRRC2C, TSPAN18, CLTC, CSH2, EIF1AX, PEG10, LRP1B, HNRNPA2B1, NRXN1, NFYC, BARD1, MTERF1, PELP1, TMPRSS11A, TMEM178B, INSYN2A, ZMYM2, DLG2, NDUFS2, KDELR2, MYCBP2, RAPGEF4, KPNB1, HOXB3, SMU1, MAZ, CARHSP1, PID1, MCM2, ACTG1, H4C8, PSMA4, DPYSL3, HPGDS, HNRNPK, COPZ1, CAST, ACTN4, SZT2, LARP7, RFC3, XPO1, ANKRD17, ADGRL3, LARS1, API5, RIPK1, SCN10A, ACTB, EPHA10, KLHL15, DDX1, PSMA5, DNAJC8, KIF1A, RPSA, STAG2, EIF3L, RNF103-CHMP3, SPCS3, G3BP1, ESYT1, KIF20B, TAOK1, EEF1A1, MTF2, CSE1L, CHRM2, SEC23IP, ABCB1, CAD, SKA2, NOLC1, VPS26A, SUPT16H, MCM7, ERC1, PHAX, RAD23B, CXorf38, PSMC4, CCT6A, ARHGDIA, PRKG1, KPNA6, PHIP, MIER1, FLYWCH1, DDX21, FH, RAPGEF6, PTK2, SFPQ, KDM3B, ZMYM3, ZNF521, URI1, UQCC6, CDC50A, CHST12, SMC4, SPEN, EIF4A1, TNNI3K, JAZF1, FBL, KRI1, NLGN4Y, SMC1A, FBXO11, ARID4B, CCT2, PKM, XPOT, ANKHD1-EIF4EBP3, ZC3H13, EYS, COPB1, SH3TC2, TYMS, C10orf90, USP9X, MRI1, MCM3, NUP133, SLTM, TMF1, DNAH2, CHST11, ACVR1B, GAPVD1, CCT8, MCM6, CACNA2D1, PRRC2A, MCM4, MTREX, LRRC69, SELENOW, KDM5C, SMARCA1, DHX30, PTPN11, KCNJ3, QRICH1, RANBP1, GTF2F2, CENPF, ZCWPW2, ADAR, MSH6, PUM2, KPNA4, MICAL3, ICAM5, CHD1, CRNKL1, ZMYM4, TGFBR3, ZNF302, GPR85, DST, CAPRIN1, IMMP2L, SGCD, SMC2, IARS1, SF3A1, GAPDH, NBPF11, ANKHD1, AGBL1, HDGF, GLUD1, NRXN3, RPL6, NDC80, PRC1, YME1L1, SLITRK4, SSRP1, URB2, TOP2A, B2M, SSB, SEC63, VPS13D, ZPBP, NACA, EGR2, GSPT1, ENO1, TNPO1, MAP1B, CTTNBP2NL, HEATR1, CASP2, BRCA1, TUBA1B, RUVBL2, TPK1, CSDE1, HNRNPA1, CATSPERD, ACACA, STIP1, PEBP1, ANKRD30BL, DDX17, HEXB, TOP1, MAPK1, XRCC6, ATP5MF-PTCD1, NDE1, SNW1, NXPE1, KIF3A, ATXN2L, YARS1, ALDH18A1, GRIN2A, RBM26, ITGA4, CALN1, HNRNPAB, TIMM50, HSPA4L, HELLS, DHX40, RPTOR, CSMD3, USP46, PA2G4, IL1RAPL2, LMNB1, UBR5, MTDH, GRB2, AGAP1, NELL1, MELK, DNMT1, OXCT1, CPNE4, MIB1, ECT2, RBM42, LPP, TARS1, PGR, KIF5B, XPO5, CHD4, USP24, PABPC1, SMARCA2, KIF11, IPCEF1, SPPL3, RACK1, TAX1BP1, MCMBP, KLRD1, FRMD4B, LMAN1, UBR7, APOOL, DAGLB, TTN, ANGPTL5, PTGES3, NCAPD3, LUC7L2, CCT7, ACLY, CALU, COPS6, DR1, SF3B1, ABCC9, ESRRG, MVD, TSPYL1, DPM1, RPS3, PTBP1, CD96, RANBP9, CDH7, SUPT6H, PTPRK, PTCD1
Column: mmc11.xlsx-Table_S10-_G3BP1_N_cells-Unnamed_7
Caption: and N-expressing HEK293 cells with or without NaAsO2 treatment (Figure S3C; Tables S8, S9, **S10**)  Table S10. iCLIP peaks of G3BP1 in N expressing cells, related to Figure 4

Genes (316): B4GALNT2, CDC45, TKTL1, WNT10A, PABPC1, SH2D5, WDR6, ADARB2, TOMM40, OSBPL10, NPEPPS, DNAJC5, MORF4L1, MIB1, DEK, USP46, LUC7L2, METAP2, LARP1, ESRRG, PPP1CC, ZPBP, EXOC1, ZMYM4, DDX17, EPB41L2, FNBP1, KMT2B, GAPDH, WDR74, PAPSS1, LCLAT1, ENO1, HOMER1, UHRF2, MCM10, URI1, LPP, MMP26, DOCK1, TENM3, PTPRS, ZC3H13, ZNF302, TENM2, ABCA8, ACTN4, PNMA1, HFM1, APOBEC3D, RCC2, KIFBP, RB1CC1, EIF5A, RANBP9, KANSL1L, FUS, LAMB4, CNTFR, AGBL1, CDH18, NGF, G3BP1, FXR2, RPL8, ATXN7, RRM1, HCK, HNRNPAB, HIPK2, LDHB, RHOBTB2, HAT1, GAPVD1, RPL35A, EPHA10, RAB34, ATP6V1B2, HEATR1, CELA2A, HOXB4, KPNB1, ANKRD30BL, CCT5, LIPN, SFN, INO80D, TOP1, PRC1, IFITM10, LAMA2, PRKDC, DNAH2, THEMIS, PHGDH, GRID2, H4C8, SLC26A3, TMPRSS11A, IRS4, NHS, HOXA9, NDE1, POLR2F, YWHAZ, SLC30A10, LBR, PRPF8, SORBS2, TIAM1, RAB35, NXPE1, HOXB3, BCOR, POLR2B, RAPGEF4, NTM, PHKA2, SMG1, MACF1, ACTB, HTR2C, ABHD8, TUFM, PTK2, SLITRK4, NPAS1, LDHA, RBMS3, RBFOX1, IL1RAPL2, GPI, MDH1, ABCB1, HSP90AA1, DPP6, DSCAM, TNNI3K, XPO1, NCAPD2, CNOT1, KAT6A, EEF2, ZNF445, EDA, MAL, RPS4X, ECH1, AGAP1, CATSPERB, SYCP2L, MAP3K15, KRI1, MBNL3, KCNJ3, MCM2, SRRM2, HOOK2, CBX1, LITAF, ERI3, NFYC, PPP2R1A, TMED8, DST, DNMBP, NUCLEOLIN, PPP2R3A, EIF4G1, PNPLA4, UNC5D, NSD2, NUCKS1, RAD23B, ADRM1, DNAJC9, RASAL2, SEC62, CELF1, CSNK1D, CORO2B, HOXC4, LRMDA, PRKN, HEXB, TBCB, CACNA1E, TMF1, MAPKAP1, SLC22A16, NXN, HIRA, IPCEF1, RPL15, SELENOW, CLVS1, HRH3, HDAC2, RPS15, MYEOV, CCNA2, CD96, SLC27A6, NRXN3, ZCWPW2, NACA, MCTP1, SH3TC2, ESPL1, EFCAB11, MTERF1, RPTOR, ATP5F1B, SGCD, FBL, ALYREF, EXTL3, RTCB, APBB1, RGPD1, OBSCN, SAFB, TRIP11, PES1, DDX3X, NRXN1, STAT6, HNRNPK, RPS21, CALU, PBX3, TMEM260, RGL3, CNTN5, VCL, SHTN1, ALDH7A1, CDYL, PSMB3, SNX8, DALRD3, AK5, PRDX5, CHRM2, CCT2, TIPIN, HSPD1, GAS2, LSAMP, FSTL4, NFATC3, CACNA1C, CPNE4, EYS, TRAPPC10, SYNCRIP, HPGDS, EIF2B5, HOXC5, RASGEF1B, SET, RAPGEF6, FPGT-TNNI3K, SLC25A37, NHSL2, ACOT9, TTC27, PCDH11X, SMC4, CSE1L, C10orf90, PTBP1, STAG2, RBM28, PEBP1, SKA2, PPFIBP1, TUBA1B, PSAP, PLCG1, MCM7, U2AF1, TMBIM6, IMPDH2, ENAH, ANXA6, TSPAN18, ABCG1, GPC4, SLC48A1, MEIS2, TIAM2, TASOR2, MAD1L1, GPD2, GPC1, EIF4A1, GPATCH1, HUWE1, EPS8L1, SLC29A4, MDN1, HNRNPU, CREBBP, STPG2, URB2, PAICS, PATJ, CSMD1, PKM, CADPS2, SPAG16, FOXL1, CHD8, C22orf39, FMC1-LUC7L2
Column: mmc9.xlsx-Table_S8-_G3BP1_iCLIP_targets-Unnamed_7
Caption: in wild-type GFP-expressing and N-expressing HEK293 cells with or without NaAsO2 treatment (Figure S3C; **Tables S8**)  Table S8. iCLIP peaks of G3BP1 in HEK293 cells, related to Figure 4

Genes (215): RASGRF2, RNASEH2B, SGSH, LRP1B, WDR25, ZSWIM9, PCDHB2, FNIP2, DCT, TGFB2, FAM149B1, BTNL9, HMBOX1, SOCS4, SEPTIN6, CFAP184, SHPK, SLC35D1, ANKS1B, MAP3K8, CLCN6, TAF5L, NAPEPLD, SERTAD3, FBXO42, ZNF772, ZNF615, FLRT3, CHD7, S100B, CDYL2, NAIF1, TMEM225B, B3GALNT1, PPP2R3A, TF, ZNF704, VAT1L, MPZL2, TLR5, GPM6B, RAB21, TMEM67, UBIAD1, ZNF16, OSBPL5, CA13, UBE2D4, CILP, CBLN3, RAI1, BRD3, PCDHB15, IRX5, ATG5, RGS9BP, EXTL2, MRO, RBM33, COL9A2, RBP5, VGLL3, CD1D, PARP14, ZC4H2, NUAK2, REPIN1, ADGRG6, TMEM230, TMEM86B, SOX21, LMAN2L, ZNF100, LMBRD2, ZNF124, ARFIP1, ST8SIA5, P2RY2, CFAP92, FSD1L, PBLD, SLC66A1, COL26A1, GGACT, EID3, AKNA, FHIP1A, ZBTB8A, LARP6, ADD1, SH3PXD2A, SLC16A13, RAB6A, ITGA10, ARID3B, NOG, KLHDC7A, CASKIN1, MFSD8, GOLGA8B, SRR, IFIT1, ZNF618, C14orf132, STIM2, INSR, GPN1, TUBA4A, KLHL28, NKD1, KRT80, FAM110A, ORAI3, AMIGO1, FAM110C, ATL3, SUCLA2, ELMO1, DIO2, MBTPS2, MBD1, LIPG, POLR1A, SGPP1, IQCH, CACNA2D2, ZNF616, ZNF737, HACD4, SNN, CLVS2, ZNF107, CPEB3, PLEKHG3, ITGA9, PHYHIPL, LHPP, DNAJC22, BEND6, ESRRB, COL4A4, FAM181B, APCDD1, SUGP2, SPOCK2, TNFSF9, ZBTB3, PDE4B, FZD3, PTGER2, EEF1AKMT3, HECTD1, GLIPR1, MAP3K1, SLC24A4, LRATD2, PER2, DAZAP2, ULK4, ESRP1, CRYZL1, HHEX, CEP85, PMPCB, CELSR2, PUS10, JOSD1, GANC, ADAMTSL5, SEMA3G, LAPTM5, IFT70B, SPARC, GDF6, SLC12A6, BBS12, SLC10A4, SLC35D2, MAP2K3, NME6, NLGN1, SYNDIG1, NCKAP5, SHC3, FNDC3A, RBM12B, FRRS1L, RUFY2, UGT8, SHANK2, EPB41L1, RASSF9, EGF, VCAN, GEN1, RASGEF1B, TMEM100, FAXDC2, SPINT1, SLC6A6, TRIM24, OTUD7A, FUT4, GBX2, PDZRN3, ZSCAN22, CCDC184, H2AC11, ABCC2, ARMH4, USP53, CFAP44, PPTC7, CARD8, CLDN7
Column: mmc19.xlsx-Table_S18-QAPA_NaAsO2_cells-Unnamed_4
Caption: bars represent SEM. See also Figures S5 and S6, and Tables S16, S17, and **S18**  Table S18. QAPA analysis for alternative cleavage and polyadenylation in NaAsO2-treated HEK293 cells expressing N, related to Figure 6

Genes (212): SLC24A4, ARMH4, SLC35D1, ZNF772, SOX21, EID3, GEN1, BEND6, CDYL2, USP53, FNIP2, TMEM100, ZNF16, CACNA2D2, ABCC2, RGS9BP, IFIT1, CFAP92, HECTD1, PBLD, TMEM67, RAB6A, DNAJC22, C14orf132, DIO2, ZSCAN22, CCDC184, MAP3K1, LMBRD2, POLR1A, SERTAD3, SLC35D2, KRT80, MRO, RUFY2, ESRRB, NOG, CLDN7, LRATD2, TNFSF9, NKD1, PCDHB15, CASKIN1, NCKAP5, ATG5, CFAP184, AMIGO1, ZNF107, GDF6, NME6, FLRT3, RBM12B, SLC16A13, FHIP1A, SHC3, LIPG, SUGP2, FRRS1L, TUBA4A, PLEKHG3, PDE4B, MAP2K3, ZBTB8A, FAM110A, UGT8, WDR25, GPM6B, CHD7, LRP1B, RBM33, TF, ZNF704, IRX5, TRIM24, GOLGA8B, EEF1AKMT3, FNDC3A, FZD3, PPTC7, COL4A4, ZNF100, MPZL2, VCAN, SNN, PMPCB, PUS10, TMEM225B, ADD1, REPIN1, SLC6A6, FSD1L, GPN1, DAZAP2, CELSR2, CLVS2, BBS12, ZNF124, TMEM230, FUT4, SEMA3G, TMEM86B, RAB21, PPP2R3A, ZC4H2, SHPK, UBE2D4, KLHL28, CPEB3, AKNA, JOSD1, SOCS4, NAIF1, CARD8, LMAN2L, SRR, CBLN3, FAM149B1, HACD4, B3GALNT1, ZNF618, TAF5L, SHANK2, CLCN6, COL9A2, DCT, ITGA9, RBP5, APCDD1, PTGER2, ATL3, PHYHIPL, PER2, TGFB2, RNASEH2B, ZNF615, CEP85, EXTL2, CFAP44, BTNL9, UBIAD1, ZNF616, MBD1, ZSWIM9, FBXO42, ADAMTSL5, TLR5, CRYZL1, GLIPR1, SYNDIG1, SGSH, MBTPS2, ANKS1B, SPARC, ADGRG6, PCDHB2, ZBTB3, HMBOX1, MFSD8, RAI1, KLHDC7A, ORAI3, OTUD7A, S100B, PARP14, SUCLA2, ESRP1, RASSF9, CILP, STIM2, ARID3B, P2RY2, GGACT, HHEX, VGLL3, SGPP1, RASGRF2, PDZRN3, BRD3, MAP3K8, GANC, EGF, H2AC11, ELMO1, LHPP, ST8SIA5, SPOCK2, IQCH, CA13, NLGN1, SLC10A4, CD1D, FAXDC2, EPB41L1, SH3PXD2A, GBX2, VAT1L, NAPEPLD, FAM110C, SLC12A6, OSBPL5, LAPTM5, LARP6, SLC66A1, RASGEF1B, ULK4, COL26A1, SPINT1, ITGA10, FAM181B, INSR, NUAK2, ARFIP1
Column: mmc19.xlsx-Table_S18-QAPA_NaAsO2_cells-Unnamed_5

Paper: PMC8642831 (part 4 of 8)
